Paper: PMC12052203
Gene lists read by software from the paper's tables and supplementary files (Rummagene). Names were converted to human gene symbols, whatever the organism studied; row order is not kept.

Column: NIHMS2063963-supplement-5.xlsx-Speckle_transcript_SPIN_states-Unnamed_4
Genes (699): AAAS, AARSD1, ABCA2, ABCA7, ABCC10, ABHD11, ABHD17A, ACAD8, ACADVL, ACAP3, ADAM8, ADAMTSL4, ADAMTSL5, ADAT2, ADCK5, ADCY3, ADCY7, ADGRL1, ADGRV1, ADM5, AGAP3, AGAP6, AGER, AGRN, AKAP8L, AKT1, AKT2, ALDH16A1, ALKBH6, AMDHD2, AMH, AMPD2, ANAPC2, ANKFY1, ANKRD13D, ANKRD36, ANKRD36C, ANKRD52, ANKRD54, ANKS3, ANKZF1, ANO8, ANO9, AP1G2, AP2A1, AP5Z1, ARAP1, ARFGAP1, ARFGAP2, ARFRP1, ARGLU1, ARHGAP33, ARHGAP39, ARHGAP4, ARHGEF1, ARHGEF25, ARRDC1, ARVCF, ASH1L, ASIC4, ATAD3B, ATAT1, ATF6B, ATG2A, ATG4B, ATM, ATN1, ATP2A1, ATXN2L, B4GALNT4, B9D1, BCL3, BLTP2, BRAT1, BRD2, BRD9, BSDC1, BTNL9, C1QTNF12, C1orf159, C1orf35, C20orf96, C21orf58, C2CD2L, CACTIN, CAD, CAMK2G, CAMTA2, CAPN10, CAPN12, CAPN15, CARD9, CASKIN1, CBS, CC2D1A, CC2D1B, CCDC14, CCDC159, CCDC74A, CCDC78, CCNL1, CCNL2, CDAN1, CDC37, CDH24, CDK10, CDK16, CDK5RAP3, CELSR2, CENPT, CEP170B, CEP95, CERCAM, CFAP69, CHTF18, CIAO3, CIC, CLCN7, CLDN15, CLK2, CLUH, CNKSR1, CNTROB, COMTD1, COQ10A, CORO6, CORO7, CPLX1, CPNE7, CPSF1, CRACR2B, CRAMP1, CRELD1, CSNK1G2, CUL7, CXXC1, D2HGDH, DALRD3, DBF4B, DCAF15, DDAH2, DDX11, DDX39B, DDX41, DDX51, DDX55, DECR2, DENND4B, DENND6B, DERL3, DGAT1, DGCR8, DGKQ, DGKZ, DHX38, DIP2A, DLG4, DMAP1, DMPK, DMWD, DNASE1L2, DOK3, DOT1L, DPP7, DRG2, DUS1L, DVL1, DVL2, DYNC1LI2, E2F1, E4F1, EDC4, EFHC1, EGFL7, EGFL8, EGR1, EHBP1L1, EHMT2, EIF2B5, EIF3B, EIF4A1, EIF4A2, EME2, EML3, ENGASE, ENO1, ERCC2, ERF, EXD3, EXOC3, EXOC7, FAM193B, FANCA, FANCD2, FANCG, FASN, FASTK, FBF1, FBRSL1, FBXL16, FBXL8, FBXO44, FBXW5, FCHSD1, FCSK, FDXR, FERMT3, FGF22, FGFR3, FGFR4, FHIP2B, FHOD1, FKBP11, FLII, FMNL1, FSTL3, FUS, GABBR1, GABRE, GAK, GALT, GAMT, GATA1, GATD1, GBA2, GDI1, GFUS, GGA1, GGA2, GGA3, GGCX, GIGYF1, GIPR, GK5, GNB3, GNPTG, GOLGA2, GOLGA8A, GOLGA8B, GORASP1, GPAA1, GRAMD1A, GRIPAP1, GRK2, GSE1, GTPBP2, GTPBP3, HACL2, HAGHL, HAUS5, HCN3, HDAC10, HDAC3, HDAC6, HDAC7, HELLS, HELZ2, HES4, HGS, HIP1R, HMG20B, HNRNPH1, HNRNPU, HOOK2, HP1BP3, HSF1, HSF4, HSPG2, ICAM5, IDH3G, IDUA, IKBKB, IMPDH1, INF2, INPP5E, INPPL1, INTS1, INTS11, INTS3, INTS6L, IRAK1, IRF3, IRF9, ISL2, ISYNA1, ITGA2B, ITPR3, IZUMO4, JAG2, KAT2A, KCNAB3, KCNH2, KDM5C, KDM6B, KHDC4, KIF5A, KIFC2, KISS1R, KLC2, KLHL17, KMT2D, KMT5C, KREMEN2, KRI1, KRTCAP2, KRTCAP3, L3MBTL1, LAMA5, LAT, LCAT, LDB1, LENG8, LENG9, LLGL2, LMBR1L, LMF2, LMNTD2, LPCAT4, LPIN3, LRCH4, LRP8, LRRC14, LRRC56, LTB4R, LTBP4, LUC7L, LY6G5B, LYPLA2, LZTR1, MADD, MAFG, MAMDC4, MAN2A2, MAN2B1, MAN2C1, MAP2K7, MAP3K10, MAP3K6, MAP4K2, MAPK12, MAPK15, MAPK8IP3, MAPKBP1, MAPRE3, MAT2A, MATCAP1, MAU2, MCAM, MCOLN1, MCRS1, MED15, MED23, MED25, METRN, METTL17, METTL26, METTL3, MICALL2, MIGA2, MINK1, MLLT6, MLXIP, MLXIPL, MMS19, MNT, MOV10, MPHOSPH9, MRC2, MRNIP, MROH6, MRPL38, MSH5, MSL1, MSTO1, MTA1, MTCH1, MTHFR, MUC1, MUC19, MUS81, MVD, MXRA8, MYO19, NAPA, NAPRT, NAT14, NAT9, NBEAL2, NCAPH2, NCKAP5L, NCLN, NCOR2, NDUFV1, NECAB3, NEIL1, NEK8, NELFA, NELFCD, NEURL4, NF1, NFATC2IP, NKTR, NLRP1, NME3, NOC2L, NOL3, NOL6, NONO, NOP2, NOP56, NPEPL1, NR2C2, NRBP2, NSMF, NT5DC2, NTRK1, NUDT22, NUMA1, NUP62CL, OBSCN, OGT, OPLAH, OSBPL7, OSGEP, OTUB1, PABPN1, PANK4, PAQR6, PARP6, PBX2, PCED1A, PCGF3, PCNX3, PCSK7, PDLIM7, PER1, PFAS, PFKL, PGGHG, PHF1, PHKG2, PI4KA, PIDD1, PIEZO1, PIF1, PIGQ, PIK3R2, PIKFYVE, PILRB, PITPNM1, PKD1, PKMYT1, PKN3, PLCB3, PLCD1, PLD2, PLEKHG2, PLEKHG4, PLEKHH3, PLEKHN1, PLK3, PLOD3, PLXNA1, PLXNA3, PLXNB1, PLXND1, PMM2, PNISR, PNKP, PNN, POLD1, POLE, POMT2, PPIL2, PPP1R12C, PPP1R16A, PPP1R37, PPP6R1, PPP6R2, PRMT7, PROSER3, PRPF31, PRR12, PRR22, PRRC2A, PRRC2B, PRSS21, PSMA6, PTBP1, PTGES2, PTK2B, PTOV1, PTPN23, PTPN7, PTPRCAP, PWP2, PYROXD2, RABGGTB, RABL6, RAD54L, RAD9A, RALGDS, RAP1GAP, RBCK1, RBM10, RBM5, RCCD1, RECQL4, RECQL5, RELL2, RENBP, RERE, REX1BD, REXO1, RFNG, RFX1, RGL2, RGS14, RHBDF1, RHBDL1, RHOT2, RHPN1, RICTOR, RINT1, RIPOR1, RIPOR3, RNF123, RNF126, RNF149, RNF166, RNF207, RNF213, RNF44, RNH1, ROGDI, RPL36A, RPS6KA4, RPS6KB2, RPS6KL1, RSRP1, RUSC1, RYR1, SCRIB, SCRN2, SCYL1, SDR39U1, SEC16A, SEC31B, SEMA4C, SETD1B, SETD6, SF3A2, SFI1, SGK1, SGSM2, SGSM3, SH2B1, SH3GLB2, SHFL, SHPRH, SIRAL2, SIRT6, SIRT7, SKIC2, SLC25A22, SLC25A35, SLC25A39, SLC26A1, SLC26A6, SLC29A2, SLC2A4RG, SLC6A8, SLC75A1, SMARCC2, SMARCD3, SMG1, SMG5, SNAPC4, SPAG5, SPG7, SPHK2, SPNS1, SPPL2B, SREBF1, SRRM2, SRRT, SRSF11, SSBP4, SSX3, STARD3, STARD9, STAT2, STAT5B, STK25, STMN3, STRIP1, STRIP2, STRN4, STUB1, STX10, STX1A, STX4, STXBP2, SUGP2, SUPT5H, SYMPK, SYNGAP1, SZT2, TAF1C, TAF1D, TAF4, TAOK2, TBC1D24, TBC1D9B, TBCD, TBX1, TCF25, TECPR1, TEDC2, TELO2, TEPSIN, TERT, TFR2, TIMM44, TJAP1, TMC6, TMCO6, TMEM150A, TMEM259, TMEM63A, TMEM86B, TMEM94, TNFAIP2, TNK2, TNPO2, TONSL, TOP3B, TP53, TPCN2, TPM2, TRABD, TRAF7, TRAPPC14, TRIM41, TRIP10, TRMT2A, TROAP, TSC1, TSC2, TSC22D4, TSEN54, TTC31, TTF2, TTLL3, TTLL4, TUBGCP2, TUBGCP4, TUBGCP6, TYK2, UBR4, UCKL1, ULK1, ULK3, UNC13D, UNKL, USP20, USP21, USP5, UVSSA, VAMP2, VARS2, VPS28, VPS52, WDR27, WDR6, WDR62, WDR90, WHR1, WNK4, WSB1, YJU2B, ZBTB40, ZC3H18, ZC3H7B, ZDHHC8, ZFC3H1, ZFTRAF1, ZMIZ2, ZNF207, ZNF251, ZNF276, ZNF335, ZNF467, ZNF512B, ZNF598, ZNF692, ZNF707, ZSWIM8, ZYG11A

Column: NIHMS2063963-supplement-6.xlsx-RI_MATS_JCEC_4HPladB-Unnamed_2
Genes (2213): AAAS, AACS, AAMP, ABCA2, ABCB6, ABCB8, ABCC10, ABCC3, ABCC5, ABCD4, ABCF3, ABHD11, ABHD14B, ABHD17A, ABL2, ABTB1, ACAA1, ACAD11, ACAD8, ACAD9, ACADVL, ACBD4, ACCS, ACD, ACP2, ACP5, ACSM1, ACTB, ACTG1, ACTMAP, ACTR10, ACTR1B, ACTR3, ACVR2B, ADA, ADAM8, ADAMTS10, ADARB1, ADCK5, ADCY3, ADCY6, ADD1, ADGRB2, ADGRD1, ADGRE2, ADGRG5, ADM, AEBP1, AFTPH, AGPAT4, AHCY, AKAP8L, AKNA, AKR1B1, AKR1C1, AKR1C2, AKT1, AKT2, ALAD, ALDH16A1, ALDH3B1, ALDH4A1, ALDOA, ALKBH2, ALKBH6, ALPK1, ALS2CL, AMBRA1, AMDHD2, AMHR2, AMT, AMZ2, ANAPC4, ANAPC5, ANK1, ANK3, ANKHD1-EIF4EBP3, ANKLE1, ANKMY1, ANKRD11, ANKRD13B, ANKRD13D, ANKRD28, ANKRD36, ANKRD36B, ANKRD52, ANKRD54, ANKS3, ANKZF1, ANO7, ANO9, ANXA4, ANXA5, ANXA6, AP1G1, AP1G2, AP3D1, AP5Z1, APBA3, APBB1, APBB3, APC2, APEH, APEX1, AQP10, AQP3, AQR, ARAP1, ARAP3, ARF1, ARF5, ARFGAP1, ARHGAP21, ARHGAP30, ARHGAP33, ARHGAP35, ARHGAP4, ARHGAP45, ARHGAP9, ARHGDIA, ARHGEF1, ARHGEF16, ARHGEF18, ARHGEF39, ARHGEF40, ARID5A, ARL16, ARL2, ARL6IP4, ARL8A, ARMC10, ARMCX6, ARMH1, ARPC3, ARRDC1, ARRDC2, ARSA, ARTN, ASCC2, ASIC3, ASL, ASPSCR1, ASTE1, ASTN2, ASXL1, ATAD3B, ATF3, ATF4, ATG13, ATG16L1, ATG16L2, ATG4B, ATG4D, ATG9A, ATOSB, ATP13A1, ATP13A2, ATP1A3, ATP2A3, ATP4A, ATP5F1D, ATP5MC1, ATP6V0B, ATP6V1B2, ATP7B, ATPAF2, ATR, ATXN2L, ATXN7L2, AUP1, AXIN1, AZU1, B2M, B4GALNT1, B4GALNT3, B4GALNT4, B4GALT3, B9D1, BAIAP3, BAP1, BAX, BAZ2A, BBS1, BBS2, BCKDHA, BCKDK, BCL2L11, BCL3, BCLAF1, BCO2, BCS1L, BDH2, BECN1, BEST1, BHLHE40, BICD2, BID, BIRC5, BLTP2, BMAL1, BMI1, BPHL, BRAT1, BRD1, BRD3OS, BRD9, BRF1, BRIX1, BRMS1, BRPF1, BSDC1, BTBD19, BTF3, BTN3A1, BTN3A3, BTNL9, BUD23, C14orf93, C1D, C1QTNF12, C1QTNF6, C1QTNF9B, C1R, C1orf159, C1orf174, C1orf35, C21orf58, C2CD2L, C8G, C8orf58, CACNA2D2, CACNA2D3, CACNB3, CAD, CALB1, CALCOCO1, CALM3, CAMKK1, CAMKV, CANT1, CAPG, CAPN1, CAPN10, CAPN11, CAPN12, CAPN2, CAPRIN2, CARD19, CARD8, CARD9, CARM1, CARMIL2, CARMIL3, CARS1, CARS2, CASKIN2, CASP2, CASP4, CBLB, CBS, CC2D1A, CC2D1B, CCAR2, CCDC107, CCDC125, CCDC136, CCDC14, CCDC150, CCDC157, CCDC159, CCDC17, CCDC180, CCDC183, CCDC24, CCDC28B, CCDC57, CCDC74A, CCDC74B, CCDC78, CCDC88A, CCDC88B, CCDC90B, CCHCR1, CCNB2, CCNDBP1, CCNK, CCNL2, CCPG1, CCS, CCT6B, CCT8, CD151, CD164, CD164L2, CD19, CD22, CD276, CD300A, CD37, CD46, CD55, CD72, CD74, CD79A, CD82, CDC16, CDC23, CDC37, CDC40, CDC42SE1, CDC45, CDCA2, CDCA3, CDCA5, CDCA7, CDIPT, CDK10, CDK11A, CDK16, CDK18, CDK2, CDK20, CDK4, CDK5RAP3, CEACAM19, CELF2, CELSR2, CELSR3, CENATAC, CENPT, CENPV, CEP164, CEP170, CEP192, CEP350, CEP95, CERS2, CERS4, CETN2, CFAP119, CFAP20, CFAP298, CFAP410, CFAP70, CFH, CFP, CHCHD5, CHCHD7, CHD2, CHD4, CHD6, CHI3L1, CHID1, CHKB, CHMP2A, CHORDC1, CHRD, CHRNB1, CHTF18, CHTOP, CIAO1, CIAO3, CIMAP3, CIRBP, CIZ1, CKB, CLCN3, CLCN7, CLEC16A, CLEC18C, CLEC2D, CLEC4M, CLIC3, CLK1, CLK2, CLK3, CLK4, CLN3, CLPP, CLPTM1L, CLTCL1, CLU, CLUH, CMYA5, CNBP, CNDP2, CNKSR1, CNOT3, CNPPD1, CNST, CNTROB, COASY, COG2, COG4, COL1A1, COL1A2, COL6A3, COL7A1, COL9A2, COL9A3, COMMD3, COMMD4, COMMD7, COMTD1, COP1, COPG1, COPS3, COPS5, COPS6, COQ10A, COQ6, COQ8A, COQ8B, CORO1A, CORO6, COX4I1, COX7C, CPNE1, CPNE2, CPNE3, CPSF1, CPSF7, CPT1B, CRACR2B, CRB3, CRBN, CREB3, CREB3L4, CREBRF, CREBZF, CRELD1, CRIP2, CROCC, CRTC2, CSAG1, CSF3R, CSK, CSNK1D, CSNK1G2, CSRP1, CSTPP1, CTC1, CTCFL, CTDNEP1, CTPS1, CTSA, CTSF, CTSW, CTU2, CUEDC1, CUL9, CUTA, CWC15, CWC25, CXCL3, CXXC1, CXorf38, CYB5A, CYB5D1, CYB5R1, CYBA, CYP27B1, CYP3A5, CYP4F12, CYTH2, CYTH4, DALRD3, DAP3, DAPK1, DBN1, DBNL, DCAF11, DCAF13, DCAF15, DCAF7, DCLRE1B, DCTN1, DCTN2, DCTN3, DCUN1D4, DCXR, DDIT3, DDX11, DDX17, DDX19A, DDX23, DDX24, DDX27, DDX39A, DDX39B, DDX41, DDX46, DDX47, DDX5, DDX51, DDX52, DDX55, DDX56, DECR2, DEDD, DEF8, DENND1C, DENND4B, DENND4C, DENND5A, DENND6B, DERL2, DERL3, DET1, DFFB, DGAT1, DGCR2, DGCR8, DGKA, DGKZ, DHPS, DHRS1, DHRS13, DHRS2, DHX37, DHX38, DHX57, DHX8, DHX9, DLG1, DLG3, DMAC2, DMKN, DMTN, DNAH1, DNAH10, DNAJA3, DNAJB12, DNAJB2, DNAJC11, DNAJC2, DNAJC4, DNASE1, DNHD1, DNM1, DNMT1, DOCK2, DOCK6, DOCK8, DPAGT1, DPEP1, DPF1, DPH1, DPH7, DPM2, DPP3, DPP7, DPP9, DPY19L3, DRAP1, DRC12, DRC3, DRC4, DRG2, DSN1, DUS1L, DUS3L, DUSP28, DUT, DVL2, DVL3, DYNC1H1, DYNC1I2, DYNC1LI1, DYNLL1, DYRK1B, DZIP3, E2F4, E4F1, EBF4, ECH1, ECI2, ECM1, ECSIT, EDC4, EEF1A1, EEF1D, EEF2KMT, EEIG1, EFCAB12, EFCAB7, EFEMP2, EFHC1, EFNA1, EFTUD2, EGLN2, EIF1, EIF2A, EIF2B4, EIF2B5, EIF3B, EIF3C, EIF3D, EIF3F, EIF3G, EIF3M, EIF4A1, EIF4A2, EIF4G1, EIF4G2, EIF5, EIF5A, EIF6, ELAC2, ELF3, ELMO2, ELMOD3, ELOB, ELOVL1, ELP5, EMD, EME1, EME2, EMG1, EML2, EML3, ENDOV, ENO2, ENOSF1, EOGT, EPB41L2, EPC1, EPCAM, EPHB6, EPN2, EPOR, EPS8L1, EPS8L2, ERBB2, ERBB3, ERCC2, ERCC3, ERI1, ESPL1, ESYT1, ETHE1, ETV2, ETV4, EWSR1, EXOC3, EXOC7, EXOSC10, EXOSC2, EXOSC8, EXOSC9, EZH2, F11R, F12, FAABTP, FAAH, FADS3, FAF2, FAH, FAHD2A, FAHD2B, FAM133B, FAM135A, FAM174C, FAM219B, FAM241B, FAM50A, FAM86B1, FAM9B, FANCI, FANK1, FARSA, FASTK, FASTKD4, FBF1, FBL, FBRSL1, FBXL6, FBXO27, FBXO7, FBXO9, FBXW5, FCER2, FCGR2B, FCGRT, FCHSD1, FCRLA, FCSK, FDX2, FDXR, FES, FGD2, FGD3, FHIP2B, FIBP, FKBP2, FKRP, FLAD1, FLII, FLNA, FLNB, FLOT1, FLT4, FMNL1, FN1, FNBP1L, FNDC4, FOXP3, FSAF1, FTH1, FTSJ1, FTSJ3, FUS, FXR1, FXYD1, FXYD5, FXYD7, FYCO1, FZR1, G6PC3, GADD45B, GAK, GALE, GALK1, GALT, GAPDH, GAS2L1, GATD1, GATD3, GBA1, GBA2, GBGT1, GCDH, GDI1, GDI2, GDPD3, GET4, GFUS, GGA2, GGA3, GGH, GGNBP2, GGT1, GIGYF1, GIT1, GLG1, GLS2, GLT8D1, GLYCTK, GLYR1, GMFG, GMIP, GMPPA, GMPPB, GMPR2, GNAS, GNB2, GNB3, GNG5, GNL3, GNPTG, GOLGA2, GOLGA8A, GOLGA8B, GON4L, GORASP1, GPAA1, GPAT4, GPATCH2L, GPATCH4, GPC1, GPS1, GPS2, GPX4, GRHL1, GRIN2C, GRINA, GRK2, GRN, GRSF1, GSDMB, GSDMD, GSS, GSTK1, GSTP1, GSTZ1, GTF2F1, GTF2H2, GTF2H2C, GTF3C1, GTF3C2, GTPBP2, GTPBP3, GTPBP4, GUK1, H2AZ1, H3-3B, HACL2, HAGHL, HARS1, HARS2, HAT1, HAUS5, HAUS7, HAX1, HCFC1, HCFC1R1, HCN3, HDAC1, HDAC10, HDAC3, HDAC6, HDAC7, HDGF, HDLBP, HECTD3, HELZ2, HEMK1, HEMK2, HERPUD2, HEXA, HEXD, HGS, HID1, HIP1R, HIRIP3, HK1, HMBS, HMG20B, HMGA1, HMGN1, HMGN2, HMGXB3, HNRNPA1, HNRNPC, HNRNPD, HNRNPH1, HNRNPH3, HNRNPM, HOOK2, HPN, HPS4, HRAS, HSD11B1L, HSD17B4, HSDL1, HSF1, HSF4, HSH2D, HSP90B1, HSPA8, HSPA9, HSPE1, HTRA2, HTT, HYI, HYOU1, IBTK, ICAM3, ICOSLG, IDH3A, IDH3B, IDH3G, IDI1, IFFO1, IFI30, IFRD2, IFT122, IFT140, IFT172, IFT22, IFT27, IFT43, IGSF9, IKBKB, IL11RA, IL13, IL17RB, IL17RC, IL2RG, IL32, ILF2, ILF3, ILK, ILKAP, IMP4, IMPDH2, ING4, INO80E, INPP5J, INTS11, INTS3, INTS6L, INTS8, INTU, INVS, IPO4, IQCK, IQGAP3, IQSEC2, IRAG2, IRAK1, IRF3, IRF7, IRF9, ISCU, ISYNA1, ITFG2, ITGA2B, ITGA3, ITGA5, ITGA7, ITGAX, ITGB1BP1, ITGB4, ITIH4, ITPRID2, ITSN1, ITSN2, IZUMO4, JAML, JMJD7-PLA2G4B, JMJD8, JTB, JUP, KANSL2, KASH5, KAT6B, KAT8, KATNB1, KAZN, KCNAB3, KCNC4, KCNH2, KCNK7, KCNN4, KCP, KDM2B, KDM3A, KDM5C, KIF18B, KIF22, KIZ, KLC2, KLF4, KLF6, KLHDC2, KLHDC4, KLHL21, KLK1, KLK15, KLK2, KLK4, KLRK1, KMT2C, KMT2D, KMT5C, KRI1, KRIT1, KRT13, KRT15, KRT17, KRT18, KRT8, KRTCAP2, KTN1, L3MBTL1, L3MBTL2, LAMB2, LAMP1, LARGE2, LARP1B, LAT, LCN2, LDAH, LDHD, LDLRAP1, LEMD2, LEMD3, LFNG, LGALS1, LGALS9, LGI4, LIG3, LIMD2, LIME1, LIN37, LLGL1, LLGL2, LMBR1L, LMF2, LMNA, LMNTD2, LMO2, LONP1, LPCAT4, LRCH4, LRP1, LRRC41, LRRC46, LRRC57, LRTOMT, LSR, LSS, LTA4H, LTBR, LTC4S, LTK, LUC7L, LYPD3, LYPLA2, LZTFL1, LZTR1, LZTS3, MACF1, MAD2L2, MAEA, MAF1, MAGEA10, MAGEA2B, MAGED1, MAGED2, MAGIX, MAGOHB, MAMDC4, MAN2A2, MAN2B1, MAN2C1, MANBA, MANSC1, MAP2K2, MAP2K7, MAP3K1, MAP3K12, MAP3K6, MAP3K7, MAP4K1, MAP4K2, MAP7D1, MAPK15, MAPK3, MAPK7, MAPK8IP3, MAPKBP1, MARF1, MAT2A, MAT2B, MATR3, MAU2, MBD1, MBD6, MBTD1, MCAM, MCF2L2, MCM10, MCM3AP, MCM7, MCM9, MCOLN1, MCRS1, MDGA1, MDK, MECR, MED12, MED13L, MED15, MED16, MED17, MED22, MED23, MED25, MED8, MEGF6, MEN1, METTL17, METTL22, METTL23, METTL25B, METTL2B, METTL3, METTL4, MFF, MFN1, MFSD2B, MGAT4B, MIB2, MICAL1, MICAL2, MICALL2, MICU2, MIF4GD, MIIP, MINK1, MITD1, MKNK2, MKRN1, MLF2, MLKL, MLST8, MLX, MLXIP, MLXIPL, MMAB, MMP11, MMS19, MMS22L, MNMIP1, MOB2, MOCS2, MOGS, MOK, MORF4L1, MOSPD3, MOV10, MPDU1, MPDZ, MPHOSPH8, MPP2, MPPE1, MPV17, MRNIP, MROH1, MROH6, MRPL2, MRPL20, MRPL23, MRPL28, MRPL4, MRPL52, MRPL55, MRPS18A, MRPS22, MRPS7, MRRF, MS4A6A, MSL1, MSLN, MSRB1, MST1, MSTO1, MT1E, MT1H, MTA1, MTA2, MTCH1, MTF2, MTG1, MTMR1, MTMR11, MTO1, MTX1, MUS81, MUTYH, MVD, MXD3, MXRA8, MYBBP1A, MYD88, MYH11, MYH7B, MYL6, MYL6B, MYL7, MYO15B, MYO18A, MYO1F, MYO1G, MYO7A, MYO9B, MYRF, MZF1, N4BP2L2, NAA10, NAA25, NAA40, NAALADL1, NABP2, NACA, NADSYN1, NAGA, NAGK, NAGPA, NAPA, NAPEPLD, NAPRT, NAPSA, NARF, NARS1, NAT9, NBEAL2, NBPF9, NCAPD2, NCAPG2, NCAPH2, NCF4, NCK1, NCKAP5L, NCKIPSD, NCOR2, NDEL1, NDRG2, NDRG4, NDUFA10, NDUFAF7, NDUFB10, NDUFS2, NDUFS3, NDUFS7, NDUFV1, NECAB3, NECAP1, NECAP2, NEIL1, NEK8, NEK9, NELFCD, NELFE, NEMF, NEURL4, NF1, NF2, NFATC4, NFKBIA, NFKBID, NGDN, NGLY1, NICN1, NIP7, NISCH, NIT1, NIT2, NKAPD1, NKG7, NKIRAS2, NKTR, NLK, NLRP1, NLRP2, NME3, NME4, NMRAL1, NMT2, NOC3L, NOL11, NOL12, NOL3, NOL8, NOMO1, NONO, NOP16, NOP2, NOP53, NOSIP, NOTUM, NPC1, NPEPL1, NPEPPS, NPHP3, NPHP4, NPIPA1, NPIPB4, NPR2, NPRL2, NR1H2, NR1H3, NR2C1, NR2C2, NR2C2AP, NR4A2, NRBP2, NSD1, NSMAF, NSMCE1, NSMF, NSUN5, NT5C, NT5C3B, NT5DC2, NT5DC4, NTRK1, NUBP2, NUCB1, NUCLEOLIN, NUDT17, NUDT22, NUDT5, NUDT8, NUMA1, NUP160, NUP35, NUP54, NUP62, NUP85, NUP88, NXF1, OAZ1, OBSL1, OCEL1, OGFOD2, OGG1, OGT, OPLAH, ORC2, ORMDL1, OS9, OSBPL7, OSGEP, OST4, OTUB1, OTUD5, OVGP1, OXA1L, OXSM, P2RX1, P2RX4, P2RX6, P3H1, P3H3, P4HA2, P4HTM, PA2G4, PABPC1, PABPC4, PACS2, PAF1, PAK6, PAN2, PAQR6, PARP1, PARP9, PASD1, PAX6, PAXX, PBXIP1, PCBP2, PCBP4, PCCB, PCIF1, PCK1, PCK2, PCSK4, PCSK7, PCYT1A, PCYT2, PDCD2L, PDCD6, PDE1B, PDE4A, PDE4C, PDE4DIP, PDHB, PDIA2, PDLIM4, PDPR, PDXDC1, PDZD11, PDZD7, PEAR1, PELP1, PER1, PEX1, PFAS, PFDN5, PFKL, PFKM, PGAP2, PGAP3, PGGHG, PHAF1, PHB2, PHF1, PHF12, PHF19, PHF20L1, PHF6, PHF7, PHIP, PHKG2, PHLDB1, PHPT1, PHYHD1, PI4KA, PIANP, PIAS3, PICK1, PIDD1, PIEZO1, PIGH, PIGO, PIGQ, PIGS, PIH1D1, PIK3CD, PILRB, PIN1, PINK1, PIP4P1, PIP5KL1, PISD, PITPNM1, PITRM1, PKD1, PKN1, PLA2G4B, PLAGL1, PLCB2, PLCD1, PLD2, PLD3, PLEKHA1, PLEKHG3, PLEKHG4, PLEKHH2, PLEKHJ1, PLK3, PLOD3, PLPBP, PLPPR3, PLSCR1, PLXNB1, PLXNB2, PLXNB3, PMEL, PMFBP1, PML, PMM1, PNCK, PNISR, PNKP, PNP, PNPLA2, PNPLA6, PNPLA7, PNPT1, PODXL, POFUT2, POGLUT2, POGZ, POLD1, POLE3, POLK, POLM, POLR1C, POLR2G, POLR2I, POLR2J3, POLR3C, POLR3GL, POLRMT, POMGNT1, POMT1, POMT2, POMZP3, POP5, POR, PORCN, POT1, PPFIA3, PPFIA4, PPIA, PPIE, PPIL2, PPM1F, PPM1M, PPME1, PPOX, PPP1CA, PPP1R12C, PPP1R16A, PPP1R35, PPP1R7, PPP1R8, PPP2R1B, PPP2R2A, PPP2R3B, PPP4C, PPP5C, PQBP1, PRAME, PRC1, PREB, PREX1, PRG2, PRICKLE4, PRIM1, PRKAG1, PRKCSH, PRMT2, PRMT5, PRP4K, PRPF31, PRPF38B, PRPF39, PRPF40B, PRR14, PRR29, PRRC2A, PRRG2, PRRT3, PRX, PSD4, PSMA1, PSMA4, PSMB10, PSMB4, PSMC1, PSMC3IP, PSMC4, PSMC5, PSMD11, PSMD12, PSMD13, PSMD2, PSMD4, PSMD8, PSME1, PSME2, PSRC1, PTBP1, PTCD3, PTCH1, PTGES2, PTGR2, PTK7, PTMA, PTP4A3, PTPN18, PTPN21, PTPN6, PTPN7, PTPRF, PTPRN, PTPRS, PTTG1, PWP2, PYCR1, PYCR2, QKI, QRICH1, QTRT1, R3HCC1, R3HDM4, RAB11FIP1, RAB24, RAB26, RAB37, RAB3IP, RAB4B, RABGGTA, RABGGTB, RABL6, RACK1, RAD17, RAD23A, RAD51D, RAD52, RAD54L2, RAD9A, RALGDS, RAN, RANBP1, RANBP3, RANGRF, RAP1GAP, RAPGEF3, RASGRP2, RASGRP4, RASL10A, RASSF7, RAVER1, RBBP7, RBCK1, RBM19, RBM25, RBM3, RBM33, RBM39, RBM41, RBM45, RBM5, RBM6, RBM8A, RBMX, RCCD1, RCHY1, REC8, RECQL, RELA, RELB, RELL2, RELT, RENBP, REPS1, RETREG2, REV1, REX1BD, RFC5, RFNG, RGP1, RGS12, RGS2, RHBDF1, RHBDF2, RHOC, RHOT2, RHPN1, RIN1, RINL, RIOK1, RIOK3, RIPOR1, RLIG1, RMC1, RMND5B, RMP64, RNASEK, RNF123, RNF126, RNF167, RNF181, RNF183, RNF207, RNF213, RNF214, RNF220, RNF25, RNF40, RNF44, RNH1, RNPEPL1, ROBO3, ROMO1, RPAIN, RPAP1, RPGR, RPL10, RPL10A, RPL12, RPL13, RPL13A, RPL14, RPL15, RPL17, RPL18, RPL18A, RPL23, RPL28, RPL3, RPL30, RPL31, RPL37A, RPL38, RPL4, RPL6, RPL7A, RPL8, RPL9, RPLP0, RPLP1, RPP21, RPP30, RPRD1A, RPS11, RPS15, RPS15A, RPS16, RPS17, RPS18, RPS2, RPS20, RPS21, RPS26, RPS27, RPS27A, RPS27L, RPS28, RPS3, RPS4X, RPS6KB1, RPS6KB2, RPS6KC1, RPS6KL1, RPS7, RPS9, RPSA, RRAS, RREB1, RRM2, RRP12, RRP8, RSKR, RSRC2, RSRP1, RTBDN, RTF2, RUNDC3A, RUSC1, RUVBL2, RWDD2B, S100A13, SAFB, SAMD4A, SAMD8, SAP30BP, SART1, SASS6, SAT2, SBF1, SBNO2, SCAMP2, SCARB1, SCARF1, SCLY, SCNN1D, SCRIB, SCYL1, SDC3, SEC13, SEC14L1, SEC14L2, SEC24C, SEC31B, SELENBP1, SELENOM, SELENOP, SELENOS, SEMA3B, SEMA4B, SERAC1, SERHL2, SETD4, SETD5, SETD6, SETDB1, SETMAR, SF1, SF3A2, SF3B1, SFI1, SFT2D1, SGK1, SGSM2, SGSM3, SH2D3A, SH3BP2, SH3TC1, SHC2, SHFL, SHISA5, SHKBP1, SHMT2, SHPRH, SIDT2, SIGLEC10, SIGMAR1, SIMC1, SIPA1, SIRT2, SIRT6, SIRT7, SLAIN2, SLC10A3, SLC12A4, SLC20A1, SLC22A5, SLC25A1, SLC25A11, SLC25A14, SLC25A3, SLC25A35, SLC25A37, SLC25A39, SLC25A45, SLC26A6, SLC27A1, SLC29A1, SLC2A11, SLC2A3, SLC2A4RG, SLC2A6, SLC33A2, SLC35A5, SLC35B1, SLC35H1, SLC37A2, SLC37A4, SLC38A7, SLC39A9, SLC3A2, SLC41A3, SLC44A2, SLC4A1, SLC4A11, SLC4A2, SLC52A2, SLC52A3, SLC5A6, SLC6A19, SLC6A8, SLC6A9, SLC75A1, SLC7A6, SLC9A5, SLCO1A2, SLX4, SMARCC2, SMARCD3, SMARCE1, SMOX, SMPD4, SMTN, SMYD2, SNAP23, SNCB, SNRNP25, SNRPA1, SNRPE, SNX15, SNX16, SNX17, SNX21, SNX22, SOCS2, SOD2, SORBS3, SP140L, SPACA6, SPAG4, SPAG5, SPAG8, SPATA20, SPATA7, SPEF1, SPEG, SPHK1, SPIN2B, SPINT2, SPOCD1, SPRYD3, SPSB3, SPTAN1, SRA1, SREBF1, SREK1, SRP14, SRRM1, SRRM2, SRSF1, SRSF5, SRSF7, SSB, SSBP4, SSH3, SSR2, SSR4, SSRP1, SSX2IP, ST3GAL1, STAB1, STAG3, STAR, STARD3, STARD3NL, STARD5, STARD9, STAT2, STAT5B, STAT6, STIL, STING1, STK11, STK16, STK40, STMN1, STOML2, STRN4, STUB1, STX10, STX18, STX4, STXBP2, SUGP2, SULT1A2, SUN1, SUN2, SUOX, SUPT6H, SUPT7L, SYMPK, SYNE3, SYNE4, SYTL1, SYVN1, SZT2, TAB3, TACO1, TAF15, TAF1C, TAF1D, TAF6, TAF9B, TAMM41, TANC1, TAPBPL, TASOR2, TATDN1, TBC1D10A, TBC1D20, TBC1D25, TBCA, TBK1, TBL3, TCAIM, TCEA2, TCEAL4, TCF25, TCF3, TCF4, TCF7, TCIRG1, TCOF1, TDG, TECR, TEDC2, TEPSIN, TERF2, TFAP2A, TFAP4, TFPI, TFR2, TGFB1I1, TGOLN2, THADA, THAP7, THEMIS2, THOC1, THOC6, THOP1, TIAL1, TIMCC, TIMELESS, TIMM17B, TIMM21, TINAGL1, TINF2, TJAP1, TKFC, TLCD3A, TLE2, TM7SF2, TMC6, TMC8, TMED9, TMEM107, TMEM116, TMEM120A, TMEM138, TMEM141, TMEM147, TMEM150A, TMEM161A, TMEM175, TMEM176A, TMEM191C, TMEM208, TMEM218, TMEM222, TMEM234, TMEM25, TMEM259, TMEM33, TMEM41B, TMEM52, TMEM59L, TMEM79, TMEM80, TMEM91, TMEM94, TMEM98, TMTC4, TMUB2, TMX2, TNFAIP2, TNFRSF10B, TNFRSF14, TNK1, TNRC6A, TNS1, TNS2, TOGARAM2, TONSL, TOP3B, TOPBP1, TOX4, TP53, TPCN1, TPM1, TPM2, TPM3, TPP1, TPPP3, TPR, TPRN, TRA2A, TRABD, TRAF4, TRAPPC11, TRAPPC2L, TRAPPC4, TRAPPC6B, TREX1, TRIM16, TRIM22, TRIM28, TRIM33, TRIM41, TRIM66, TRIP10, TRIP6, TRMT1, TRMT112, TRMT13, TRMT2B, TRMT6, TRMU, TRNAU1AP, TROAP, TRPM4, TRPM7, TRPT1, TSEN2, TSEN54, TSLIG2, TSLIG3C, TSNAXIP1, TSPAN17, TSPAN31, TSPAN32, TSPAN4, TSPYL2, TSSC4, TTC14, TTC19, TTC23, TTC3, TTC31, TTC5, TTC8, TTLL3, TUBA1A, TUBA1B, TUBA4A, TUBB6, TUBGCP4, TUBGCP6, TXNIP, TYMP, TYROBP, U2AF1, U2AF1L4, UAP1L1, UBA5, UBA52, UBC, UBE2D3, UBE2Q1, UBE2T, UBE2V1, UBL5, UBQLN1, UBR1, UBXN1, UBXN11, UBXN4, UBXN6, UCK1, UCKL1, UFD1, UGP2, ULK3, UNC119, UNC13D, UNC45A, UNC50, UNC93B1, UPF1, UQCRC1, UQCRQ, URM1, UROD, USE1, USF2, USP11, USP14, USP15, USP16, USP2, USP20, USP21, USP34, USP39, USP42, USP5, VAMP1, VARS1, VCP, VDAC2, VEPH1, VILL, VIM, VMA12, VPS11, VPS13B, VPS13D, VPS16, VPS26C, VPS28, VPS33B, VPS37A, VPS51, VPS52, WAC, WBP1, WDR11, WDR12, WDR19, WDR24, WDR45, WDR55, WDR6, WDR62, WDR70, WDR73, WDR74, WDR81, WDR83, WDR90, WDR97, WDTC1, WRAP53, WRAP73, WWP2, XAB2, XBP1, XPNPEP1, XPO1, XPOT, XRCC1, YBX3, YDJC, YIF1A, YIF1B, YIPF3, YJU2B, YPEL4, ZBED11, ZBTB17, ZBTB21, ZBTB35, ZBTB46, ZC3H14, ZC3H18, ZCCHC8, ZDHHC13, ZDHHC4, ZDHHC5, ZFAND1, ZFAND2B, ZFC3H1, ZFP69B, ZFPL1, ZFYVE19, ZFYVE26, ZGPAT, ZKSCAN1, ZMIZ2, ZMYM2, ZMYM3, ZMYM5, ZNF10, ZNF160, ZNF181, ZNF226, ZNF232, ZNF266, ZNF276, ZNF286A, ZNF3, ZNF317, ZNF333, ZNF34, ZNF383, ZNF385A, ZNF438, ZNF446, ZNF517, ZNF518B, ZNF593, ZNF598, ZNF653, ZNF655, ZNF691, ZNF692, ZNF7, ZNF76, ZNF789, ZNG1F, ZSCAN2, ZSCAN25, ZSWIM7, ZSWIM8, ZWINT, ZYX, ZZZ3
